Paper: PMC10158779
Gene lists read by software from the paper's tables and supplementary files (Rummagene). Names were converted to human gene symbols, whatever the organism studied; row order is not kept.

Column: MOL2-17-887-s001.docx-0-TAAs
Caption: Proteome Microarray. The basic information of the 15 candidate TAAs was showed in Table **S1**  Fig. S1. The scatter plots of the optical density (OD) values of the TAAbs by ELISA in test set (a), training set (b), and validation set (c). Fig. S2. The receiver operator characteristic (ROC) curve of the optical density (OD) values for TAAbs by ELISA in training set (a), and validation set (b). Table S1. The descriptions of the 15 candidate TAAs  Click here for additional data file
Genes (14): CAST, CCDC6, CRLF3, DUSP6, LARP6, MAGEA12, NAP1L4, NOL7, PAIP1, PRKCZ, RAD23A, RUNX1T1, SF3B3, SH2B1
